Paper: PMC12830518
Gene lists read by software from the paper's tables and supplementary files (Rummagene). Names were converted to human gene symbols, whatever the organism studied; row order is not kept.

Column: 12672_2025_Article_4277.nxml-Table_1-Gene; 12672_2025_4277_MOESM9_ESM.xlsx-Sheet1-Table_S4_Intersection_of_11_differentially_expressed_genes_with_significant_mendelian_randomization_signals
Genes (11): NEBL, STEAP4, TPSAB1, CD93, HK3, SAPCD2, SPP1, GPX3, TFPI, CTSW, C1orf162

Column: 12672_2025_Article_4277.nxml-Table_2-id
Genes (7): SAPCD2, SPP1, TFPI, NEBL, GPX3, CTSW, TPSAB1

Column: 12672_2025_4277_MOESM6_ESM.xlsx-diff-Table_S1_Differentially_expressed_genes_in_treat_group
Genes (1120): ACTL6A, JUNB, SCEL, ATAD2, RAPGEF4, CLCA2, GDF10, GALNT7, ZBTB16, TOP2A, PLOD2, MEIS1, FAM184A, PTHLH, AKR1B10, CTHRC1, MICU3, MUC15, SELENOP, NRN1, NPM3, FCGR3B, HBA1, ADAMTS1, MAL, MFAP2, SOX2, CFD, SFTPC, OSCAR, DENND2A, INAVA, RFC4, C4BPA, HPCAL1, PEBP4, IL10RA, PDIA4, S100A4, MAP7D2, GPX2, CSRNP1, TMEM100, ADGRD1, RGCC, ZFPM2, EMP2, GPR87, FAM20A, SGO2, MAFF, ERO1A, SLIT2, SCN4B, HMMR, JAM2, EGR3, CCNB1, SH2B3, MYH10, PAPSS2, AK4, DAAM2, GRIA1, SLC7A7, SAC3D1, CD55, LMO7, CCDC85A, SRPX, FGD5, MLLT11, MMP13, ECSCR, EOGT, KIF14, TMEM47, SERPING1, CD302, SYNPO2, CLDN1, MARCKSL1, COL1A2, SEMA5A, DNASE2B, C8B, CFL2, TUBB2B, SPP1, CNRIP1, RNF125, AOC3, DEPDC7, RND1, FOS, C14orf132, CDC20, SGCG, PRG4, NEK2, C11orf96, KIF2C, MAD2L1, HOXC10, PLBD1, SASH1, AGER, EPB41L5, CPAMD8, CTSW, GAS6, HBG1, KNTC1, NCAPG2, DPEP2, HS6ST2, LDB2, SLC1A1, WIF1, MDK, CLEC14A, HMGB3, SLC2A1, ICAM4, SNTN, VNN2, HECW2, LBH, GRAMD2A, COLEC12, ANOS1, LGI3, TOP6BL, PITX1, CKS2, SESN1, P2RY13, HSPB6, AKAP12, MAGEA12, ABCG2, TSPAN7, CAPSL, CCRL2, MIF, ABCA8, CD24, SINHCAF, MELK, ECRG4, FIBIN, CHEK1, FHL5, BIK, NME5, NR4A2, SYNE1, CXCR2, KIF23, CRIM1, EIF4EBP1, ITLN1, VIPR1, ID1, BLM, CLC, C1QA, PCNA, CRYAB, APOBEC3A, CCN5, ALDH3A1, NR2F1, VWF, FNDC1, CDCA4, RIPOR2, IFT57, TPX2, NCF1, LILRB2, CDCA7, IGFBP2, TYROBP, SLC34A2, SLC46A2, LRP2, ZIC2, SLC6A14, SUGCT, SLC19A3, GPX8, FERMT2, KAT2B, SPOCK2, BMP2, ICAM1, COL6A5, CLEC3B, MAGEA6, DNASE1L3, ESRP1, LRRN4, CCN1, CENPW, VEPH1, TRHDE, H2AC8, STEAP4, SLC27A3, AURKB, MYO5C, SPMIP6, HSD17B6, BRIP1, ROBO4, ALDH2, CSF3R, MS4A2, BUB1B, FOXD1, PLPP4, IRF6, ADAMTS8, NETO2, CBFA2T3, MSR1, RERG, XDH, MCEMP1, TNFRSF21, SPAG4, VEGFD, MRC1, KL, GGTLC1, EPN3, AOC1, TENM4, LMNB1, SFTA2, PKIG, TLR8, TNFSF12-TNFSF13, KLF2, UNC13B, FLRT3, AMOTL2, PLAAT1, ITGAM, TMPRSS11E, SLPI, COBL, SLFN11, EPAS1, ADAM12, IL17D, TOX2, MSLN, SPRY4, FAM107A, TMPRSS4, FCGR3A, MARCO, KRT6B, FXYD6, MFAP4, KRT80, S100A3, IL18RAP, UCHL1, RPP40, KPNA2, RRAS, MYCT1, SLC14A1, NUF2, ZFP36, CENPM, HMCN1, EDN1, PLEKHH2, TMEM163, GPRC5A, PRAM1, NR3C2, TIE1, SLC12A8, ICAM2, RASL12, HEG1, CKMT1A, DENND3, DSC3, MGAM, PALM2AKAP2, ALKAL2, NEDD4L, CDO1, NOSTRIN, NAPSA, NECTIN4, OIP5, ALDH1A1, CRTAM, TMEM158, DTL, RAB11FIP1, NPTX2, PLK1, IGFL2, GALNT14, ALDH18A1, SBK1, SGMS2, ADRB1, MMRN1, C1QTNF2, S100A12, CP, GYPC, CKAP2L, ANKRD29, SCARA5, AQP4, GPIHBP1, ANXA3, C1orf198, FIRRM, ANGPT1, DNAJC12, SLC6A8, NUSAP1, HPGDS, G0S2, SACK1A, RNASEH2A, GREM1, FRY, CD93, NKG7, KLRF1, CAV1, ADTRP, TGFBR3, PCDH17, IGFBP6, SLC7A5, SPRR1B, ITIH5, OGN, PPBP, PROS1, MGLL, KRT14, DYNLRB2, ITGA8, RPGR, PCOLCE2, FAP, DSG2, SNX30, MS4A15, PPP1R15A, LPL, GAPDH, EVA1C, CENPH, CACNA2D2, CNN1, COL10A1, DMBT1, APOL3, CD83, OSR1, DEPP1, TFAP2A, ID4, STARD9, ZBED2, KIAA0040, FANCI, AGTR1, KCNK3, PLAGL1, TMEM74B, CSF3, COCH, CYP2B6, NR4A3, LAD1, UBE2S, CAPN3, COXFA4L3, FCER1G, CLIC2, MB, NPNT, SHMT2, STEAP1, LYPD3, CDCA5, KANK3, FRMD3, RSPH1, CDK1, ACKR1, CPB2, IGF2BP3, IL20RB, PALMD, CA9, CIMIP1, TCEAL7, CXCL12, C3, WFDC1, HBB, C1QTNF7, GIMAP1, MMP9, RSPO3, CA3, SPDL1, GIMAP7, RAI2, GLIPR2, S100A8, MMP12, SLC26A9, TMEM117, TCN1, CA4, SACK1B, ZWILCH, CST6, COL1A1, MMP28, PMAIP1, WFS1, IL1B, HLF, FEN1, SHCBP1, ABCA6, TNNC1, FOXM1, CLDN22, DEFA1, GPR146, FGR, CNFN, CD52, FHL1, NUDT1, GPM6A, CA2, RAD54L, PPP1R14A, CCL14, UHRF1, SOX7, GPA33, FABP4, PHACTR1, ALOX15B, KCNJ8, MCM4, PGC, NINJ2, GSAP, SLC22A4, EZH2, FCN1, TYMS, GGH, S100A7, GPI, CAMK2N1, PTPRB, MAGEA3, NPR1, EFEMP1, PRAME, SLC7A11, RNF182, COL17A1, NCAPD2, CDH3, UBE2C, BMP5, CCNA2, TK1, CPM, RGS2, NME1, RNASE4, COL5A1, LIMS2, MANEAL, TNS1, CEBPD, CLEC1A, IGFBP3, TCEAL2, ACADL, ADGRF5, CHIA, LRRN3, CMTM2, PLA2G1B, CYBRD1, SYNE3, SCNN1B, CST7, GGTA1, ECT2, CCNE2, RCAN2, PFN2, RAD54B, CASKIN2, RARRES2, VSIR, DSP, SLC39A4, IL7R, DPT, DUOX1, SECISBP2L, HHIP, INMT, CENPE, CRABP2, SERTM1, ZNF750, TMEM178A, EYA2, MCM10, ADAMDEC1, HES6, TPSAB1, PTTG1, CDCA2, GNG11, BRI3BP, KISS1R, FBP1, CYB5A, CD34, MAMDC2, DBF4, TLCD1, FILIP1, GINS1, COL5A2, C5AR1, CAVIN1, FOXF2, AQP9, SEMA3E, ANLN, BTK, DRAM1, VSIG2, CCL2, EVI2B, ABLIM3, FGG, NTN4, LIMCH1, HOXA5, GZMH, C16orf54, PLA1A, EML1, SIX1, CHI3L2, SELE, HPGD, FAM162B, MYADM, SUSD2, LY86, SPRR3, CTNNAL1, TARP, NEBL, ANKRD22, MLPH, WDR72, TWIST1, XAGE1B, PREX1, THBD, ORC6, AOX1, ATP1A2, LGALS7, HORMAD1, ABCA3, LRCH2, BORA, PLPP2, GNLY, HILPDA, SPOCK1, LEPR, SFTPA1, NDNF, H2BC5, C1QB, TYRP1, KRT13, CLIC3, LCP1, ARHGAP31, GRK5, CRIP1, CSF2RB, LIFR, CLU, LHFPL6, DAPL1, HOXC6, ALOX5AP, SH3BP5, POSTN, SPARCL1, SLC16A5, PLAC8, TSPAN6, TMEM88, JPT1, IVL, JCAD, MYZAP, CAV2, CAVIN2, RPL39L, LST1, LRRC36, ESPL1, FGFBP2, CDC6, STAC, VGLL3, SPAG5, ADCY4, H2BC9, CKS1B, SPC25, HSPA12B, CEACAM5, RASIP1, MCM2, CTSV, MMP7, SEMA4B, CDC45, P3H4, NCAPG, DAPK2, SACK1F, TMEM125, KIF4A, SGCE, MT1M, GIMAP8, CLDN18, EGR1, RNF128, PIP5K1B, CES1, RAD51AP1, GPR65, MYO1F, PLEK2, BMAL2, COL3A1, ACP5, MS4A14, EMCN, IL18R1, GHR, ADAMTSL4, PRF1, CH25H, S100A10, TCIM, TMEM71, CPA3, GCNT3, MRGPRF, CHGB, FOXF1, SDR16C5, CENPU, RACGAP1, NTS, PRKCZ, CENPK, FMO3, SPRR2B, SOCS2, FAM216B, GGCT, BCL11A, SLCO2A1, ARHGAP6, NCKAP5, NMU, RXFP1, RUMY1, SULT1A2, CXCL14, JUP, SRD5A1, SFTPB, SCGB3A1, SERPINA1, CELF2, UPK3B, IGSF9, HAS2, C6, GKN2, COL6A6, LY6D, MAGED4, CDKN2A, HK3, BIRC5, TNFSF13, PF4, LAPTM4B, KLB, ST6GALNAC3, DISP1, KRT6A, CCL4, THBS2, TUBG1, RBMS3, DONSON, STARD8, EMP1, SCGB1A1, CST1, CORO2B, GPT2, CDH5, PHACTR2, TSPAN4, DACH1, FAS, C16orf89, SCG5, LAMP3, SPNS2, SCN7A, NRGN, NCAPH, TROAP, MXRA5, SELL, TEK, MAOA, COX4I2, EPB41L3, TMEM139, E2F8, TTK, ITGA1, GUCY1A2, GIMAP1-GIMAP5, PRICKLE2, ZNF423, AURKA, TM6SF1, SPRR1A, CD300LF, ANGPTL1, EPHX3, SUSD4, CDT1, SOSTDC1, KCTD12, MUSTN1, MT1E, CDKN3, FAM13B, F8, ERG, MMP10, CNTN6, CLDN5, OLR1, RGS17, NUP155, CENPA, C5orf46, NCF2, TOX3, SAPCD2, PYCR1, GATA6, GMNN, FAT1, SERPINB5, KCNT2, GJB2, ADRB2, H2AC18, FAT4, LYVE1, ALOX5, IL6, CXCL13, ST6GALNAC5, PILRA, C2CD4A, TIMP3, KIF20A, GIMAP4, EFNA4, PDK4, WASF3, SERPINB3, SCGB3A2, C1orf162, CLIC5, CASQ2, EGR2, PAFAH1B3, FOLR1, MCM7, ZWINT, VTCN1, COL11A1, FSTL3, HIGD1B, PLAC9, MAP3K8, CT83, BTNL9, GIMAP6, ADGRE1, P2RY14, SHROOM4, LRRK2, RHOV, HYAL1, HLX, TREM1, AGR3, TPK1, IL33R, KDR, ADIRF, MMP3, ENTREP1, PLSCR4, FUT2, NQO1, RTN1, CDCA8, SACK1D, DLC1, SELENBP1, C1orf116, STXBP6, RGS18, ANXA1, PLN, NDC1, TENT5B, MYBL2, RTKN2, CLEC2B, CDCA3, EMP3, PRC1, S100A2, THY1, PPAT, TLR4, NFKBIZ, SEMA3G, TPSB2, SMAD7, ARRB1, ELMO1, TNS2, SPINK1, CEP55, COMP, TIPARP, JAML, AGTR2, ARHGEF3, GSTM5, RMI2, KRT15, MRPS17, SOX17, DEPDC1B, ASF1B, DUOXA1, ARHGEF6, PBK, PAICS, UGT8, CTSH, CYP27A1, KIF15, KNSTRN, ARC, SLC31A2, CXCL3, RILPL2, FIGNL1, PCP4, ARHGAP18, CXCL2, PTX3, DOK2, FHL2, REEP1, FDCSP, HSD11B1, ACVRL1, PCDH12, SLC6A4, SULF1, RAMP3, PLLP, PKP1, ITM2A, CCDC68, S1PR1, THEMIS2, CCL23, FPR2, ENPP4, PTGS2, TM4SF18, BCL2A1, KIT, KLRB1, POLR2H, APOBEC3B, ADH1B, CPED1, CX3CL1, ELAPOR2, AQP1, ETV4, PDZD2, STIL, PTPRM, CALCRL, KRT5, ACSS3, BCHE, MMP1, SELP, SLC2A3, MKI67, PODXL, FXYD1, MME, COX7A1, CAB39L, ACKR4, ASPM, TMEM243, IL33, TPPP3, ITGAL, MNDA, ARRDC4, GPRASP1, PPARG, PLPP3, CD69, KLF6, KLF4, PEAR1, SH2D3C, TFPI, C7, PDK1, EDNRB, ADGRL4, PIMREG, ASPA, SERPINB4, RHOJ, DSG3, GPM6B, OCIAD2, ID2, GLDN, ROR1, SYNC, CYP4B1, AHCY, PROK2, KCNJ15, PPP1R14B, TNFAIP3, RASSF2, GJA4, GADD45B, ESAM, CENPF, CBX7, PCLAF, MYOCD, H4C11, CD36, MMRN2, PLAU, NDC80, DLGAP5, NAP1L5, RAMP2, TRPC6, TFF1, FCN3, PRELP, RRAD, RETN, GJB6, SERTAD1, ACE, PSAT1, MS4A7, NEXN, RGN, PDE2A, ADAMTSL3, CYYR1, CYS1, IGSF10, CATSPERD, ZNF385B, FBLN5, FGB, EXO1, C12orf56, IRF1, PRKCQ, CABYR, HCK, FOSB, KIF18B, UBE2T, LGSN, SYNM, SFTPD, SHE, CCDC69, RCSD1, UGT1A1, MMP11, TCF21, POLE2, PTGDS, PECAM1, DPYSL2, STX11, GIPC2, PTGFRN, FMO2, KMO, CCBE1, AIM2, TRIP13, DEPDC1, PTPRZ1, TRIM59, RRM2, FERMT1, GPD1L, EGLN3, PNPLA6, ARHGEF26, ZNF331, GMFG, KRT16, CFP, HJURP, BPIFA1, EGFL7, VSIG4, CX3CR1, MND1, BAIAP2L1, KIF11, KDELR3, LRRC32, SFN, TGFBR2, CCN4, TRIM22, FGF2, CCDC102B, GPX3, SLC39A8, ABI3BP, HSPB8, GIMAP2, CHRDL1, HCAR3, PDCD2L, PALD1, HOXB7, OLFML1

Column: 12672_2025_4277_MOESM8_ESM.xlsx-MRresult-Unnamed_3
Genes (237): CLEC11A, WWOX, DAP, PIM3, OXER1, H2AC11, RTP4, HK3, RFX2, SRPK2, CYB5R1, YBX3, LRRC8C, EPHA1, CIB1, CCR2, AP4E1, TIMM22, RGS6, PPWD1, XXYLT1, CREG1, PDZK1IP1, TNIK, STING1, RAB20, ATP10D, TFPI, NEBL, DRAM2, TMEM123, NDST2, LAP3, MPZL2, ZNF85, SLC16A10, LTB4R, IL15, TUFT1, MSRA, HSPBAP1, TCN2, ALS2CL, DNASE1L3, SECTM1, ITGAD, SGF29, LDLR, SRA1, LRWD1, TRIB3, TLR10, C4BPA, SMIM19, SAPCD2, IRF2BPL, DNPH1, NDUFAF1, PRUNE2, NENF, CSTF2T, WDR97, CENPK, ZKSCAN4, CDKN1A, DPH3, NEDD1, XRN2, NSUN2, RPL13, COL9A2, ICE2, RASA4B, S1PR4, HLA-A, MDFIC, RNF19B, ADSS2, GSTA4, PTPN13, IGF2BP2, ACP5, NEFH, RPS6KA2, CLEC4E, IREB2, CAMK2D, STEAP4, CLTCL1, KRT1, ZNF746, PLPBP, ZMAT2, ZSCAN29, ZNF665, GBA2, FAAP24, OSBPL10, TNPO2, ZP3, PIAS1, NOA1, ALKAL2, ASNSD1, LEPROT, SKIC8, C19orf53, EMB, SPIB, MAT2A, CD93, PDCD6IP, ELANE, ALDH5A1, STAT1, JCHAIN, TNIP1, SLC25A44, ZNF586, MAF1, OAS1, ZMIZ2, RHOU, FPR1, ITPR1, PDPK1, CORO1C, B4GALT1, MERTK, LDAH, SH3BGRL3, AK4, RNASEL, ERMP1, ZNF667, C5, MPO, HOXA5, AMACR, ENTPD1, GBP4, PLD6, TAGAP, WDR59, SLC2A3, PREX1, RYR1, SENP6, ANAPC13, VASP, IRAG1, GDE1, MAP3K6, BTBD6, C4A, PKN1, TYMP, MS4A1, CDK2AP2, EPHX1, TNFRSF9, INKA2, DRC12, NUP205, IRF8, RASSF1, CNPY4, SLC2A9, ARSB, GBGT1, CWF19L2, TRIM25, GPX3, MAP3K7CL, C1orf162, B3GALT6, ATOX1, SNAPC5, ZSCAN16, GBP1, ISOC1, RAB11FIP5, SH3YL1, CMC2, MAN2A2, PRKAB2, MSRB2, SNAI3, EML6, LRIG1, MLC1, SGTB, SNX16, HLA-F, HOXA1, NLRP1, HYCC2, PVR, PHF19, SKAP1, CHRNA2, CTSW, FADS1, ICOS, SESN3, SPP1, MCOLN1, TMEM258, MKNK2, STX4, DAB2, RCC1, PIK3R1, SCAMP2, BMP2K, KLHL5, NCOA3, ABHD15, TPSAB1, CIPC, ELL, HEG1, LEF1, PKP4, RNASET2, RNF144A, HSPA6, CCDC24, TMEM50A, TNFSF12, POU5F1, NICN1, ATP6V0B, AMT, TMEM170B, GRAMD1C, DPY19L1

Column: 12672_2025_4277_MOESM10_ESM.xlsx-GO-Unnamed_5
Genes (9): GPX3, CD93, SAPCD2, NEBL, HK3, TPSAB1, TFPI, CTSW, STEAP4
